Paper: PMC11510516
Gene lists read by software from the paper's tables and supplementary files (Rummagene). Names were converted to human gene symbols, whatever the organism studied; row order is not kept.

Column: pharmaceuticals-17-01288.nxml-Table_1-Unnamed_0
Genes (20): VEGFA, CASP3, AHR, PTGS2, SERPINE1, IL1B, CCL2, RHOA, HSP90AA1, PLAU, MAPK8, HSP90AB1, AR, MAP2K1, PPARG, SOD2, ESR1, MMP2, KDR, MAPK14
